Paper: PMC2843668
Source: Rummagene, which extracts columns of genes from supplementary tables. Genes are given as human symbols even where the study used another organism, and not in the table's order.

Column: 1471-2407-10-38.nxml--Unnamed_0
Caption: (Shanghai, China). The amino acid sequences for each peptide antigen are collected in Table **2**  Amino acid sequences of immunogens for preparation of antibodies against human Argonaute proteinsEIF2C1EIF2C2EIF2C3EIF2C4PIWIL1PIWIL2PIWIL3PIWIL4
Genes (8): AGO1 AGO2 AGO3 AGO4 PIWIL1 PIWIL2 PIWIL3 PIWIL4
